Gene lists read by software from the paper's tables and supplementary files (Rummagene). Names were converted to human gene symbols, whatever the organism studied; row order is not kept.

Genes (43): TP53, CCNA2, CDKN1B, PPP2CA, ATM, CDC25A, CCND1, HDAC5, HDAC7, CDK4, E2F4, HDAC2, GSK3B, HDAC6, CDKN1A, HDAC4, E2F2, HDAC9, CCND3, CCNH, CDK2, CCNE1, HDAC1, CDK7, CCND2, CDKN2B, CCNA1, CDKN2C, CCNB1, TGFB2, HDAC3, RB1, RAF1, TGFB1, ATR, CCNE2, E2F3, CCNB2, E2F1, CDKN2A, CDK6, TGFB3, CDKN2D
Column: NIHMS37120-supplement-3.xls-Hoja1-Human_cyclins_and_cell_cycle_regulation_TaqMan_array_96_Applied_Biosystems_4414123
Caption: cycle regulatory proteins in Vector and Spry1A cells by means of a qPCR array (**Supplemental Table 1**)

Paper: PMC3378485
